Paper: PMC7267039
Source: Rummagene, which extracts columns of genes from supplementary tables. Genes are given as human symbols even where the study used another organism, and not in the table's order.

Column: Table_5.XLSX-ST5_2_RandomForest_Vimp_Coxres-Table_S5_The_12_immune-relevant_genes_selected_by_random_forest_algorithm
Caption: p-values, HR, coefficient from the univariable analysis, and the corresponding VIMP were shown in **Table S5**  The 12 immune-relevant genes selected by random forest algorithm  Click here for additional data file
Genes (12): IL19, S100A11, R3HDML, S100A7, NRAS, S100A16, NDRG1, VEGFA, HMOX1, PAK1, BMP1, CSF1

Column: Table_4.XLSX-ST4_1_univariate_cox_results_u-Table_S4_The_336_immune-relevant_genes_selected_by_Cox_regression
Caption: result of Cox analysis, we primarily detected 336 significant genes whose p-value were <0.05 (**Table S4**)  The 336 immune-relevant genes selected by Cox regression  Click here for additional data file
Genes (334): OGN, S1PR1, NFKBIE, TNFRSF21, AGTR1, NLRX1, IL31RA, PMP2, FGF11, GCG, S100P, STC1, ADRM1, MC1R, NAMPT, NOX1, ERAP1, C3AR1, LTBR, CD14, MDK, CRHR1, SEMA6B, OSM, FGF17, CMTM2, CD40, SLC29A3, HGF, BST2, FCER1G, TMPRSS6, NPR1, TOR2A, MAPT, FGF5, ALB, ADRB1, IDO1, PSMD14, RHOA, S100A10, PPIA, PSMC3, THRB, JUND, MLNR, CSK, BECN1, PDYN, S100A11, PLCG2, TSLP, SEMA6D, CRHR2, CCL25, TINAGL1, IFNE, ENG, LANCL1, PROK1, AVPR2, GDNF, S100A16, KLKB1, S100A2, GPHB5, CYBB, DEFB132, OAS1, ANGPTL7, OPRD1, VCAM1, ISG15, GHR, AVPR1B, LEPR, SCT, LCN2, HFE, TUBB3, SEMA4B, OXTR, FCGR2B, LCNL1, RNASE2, GZMB, CXCL10, IFITM1, PTH2R, IL11RA, SEMA7A, CXCL1, TYROBP, NRG2, NOX5, ADM, SLIT1, PGF, PML, LGR6, SOS2, HMOX1, MSR1, KIR2DS1, PLTP, SDC3, NR0B2, TNFSF11, NFATC3, CARD11, NOX3, MAPK14, CACYBP, MAP3K14, ARTN, LIFR, LRP1, HMGB1, RETN, PSMB8, CST4, IL1R2, FGFR1, PSME3, FGF9, ACVR2A, GREM1, IL1B, WFDC2, FGFR2, BID, ITGAV, LYN, BMP1, PLAUR, NFATC1, RFXAP, GRB2, ANGPTL1, CRP, MIA, CMTM3, FGF6, TGFA, PAK2, PLXNA3, IKBKG, CCL27, CD86, TNFRSF9, NRAS, NR2E3, NOS2, ADM2, TMSB10, MCHR2, OBP2A, FGFR4, PSPN, CSF1, TNFSF4, PSMD1, BIRC5, FSHR, CKLF, LEFTY1, RAET1E, LCN1, MIF, PIK3CA, GNLY, NRP1, MAP2K1, UNC93B1, HDGF, FCGR3B, CALR, DES, SLIT2, GLP1R, COLEC12, ISG20, IL13RA1, CER1, SP1, HDAC1, FGFR3, NDRG1, PSMD2, VGF, TYMP, IL5RA, PPARD, BACH2, TGFB1, EIF2AK2, IL27, GLP2R, NR3C2, RLN2, FGF23, ARRB1, S100A14, MICA, NR2F2, TNFRSF10B, SSTR5, NOS1, APOM, NFYC, RFXANK, DEFB118, TNFRSF19, ANGPT1, TLR1, RBP2, HCST, IL10, FGF10, MX2, RELB, KL, RLN1, LTBP2, ESM1, STC2, LGR4, IL15RA, CBLC, CD3E, CCL20, MMP12, IL21R, GALR3, PSMD13, CLEC11A, LILRB3, PRKCA, CSF1R, IKBKE, PAK1, AKT2, DEFA6, CCR5, TNFRSF11A, CSF2RA, VEGFA, SFTPD, RIGI, PSMC4, IL18R1, CCR1, CTSB, NFAT5, FGF2, PPP4C, PTPN11, LIMS1, CDK4, IL33, IGF2R, RAF1, IL20RB, ROBO2, PLXNC1, BRD8, ECD, CASP3, INSL6, SORT1, PLSCR1, NFKBIB, PI3, CCR4, PTAFR, OPRL1, IL34, IL24, GRN, IL2RA, GPI, PCSK1, MALT1, DEFB119, CD40LG, CD72, PSMD4, MAPK1, PTHLH, EPOR, INSL4, OSMR, KIR2DL5A, GAL, OPRM1, HRAS, PAEP, FGF18, RORA, S100A7, TNFRSF10A, PENK, PPP3CC, VDR, SCGB3A1, ELAVL1, BMP5, CCR6, A2M, IL19, TNFSF13B, LEAP2, RNASEL, NR3C1, CRIM1, SERPINA3, RELA, HTR3A, AREG, FGA, R3HDML, IFNGR2, FABP7, CCL11, FPR1, UBR1, SPP1, PRLHR, IL6R, PLAU, NR2C1, FGF4, LTBP4
